Source: Rummagene, which extracts columns of genes from supplementary tables. Genes are given as human symbols even where the study used another organism, and not in the table's order.

Genes (13): COL6A1, FGFR3, KLK10, KRT4, MAGEB2, PGAP2, PLCH2, RHOG, RRM1, S100A14, STIM1, TRIM21, TRIM68
Column: pone.0267882.s008.xlsx-Genes_of_interest-DE_genes_in_all_resistant_sublcones_log2_FC_relative_to_BxPC3
Caption: for the GOBP_INNATE_IMMUNE_RESPONSE gene set. The results from this analysis can be found in **S1 Table**  Differential Gene Expression, GSEA analysis and gene expression values.(XLSX)  Click here for additional data file

Genes (35): ADAM8, ADH7, AKR1B10, BCAM, CLU, COL6A1, CRABP2, CYP2S1, EBP, FGFR3, FYB1, GJB2, IGFBP2, KLK10, KRT4, KRT5, KRT6A, LAPTM5, LTBP4, MAGEB2, MAGEC2, MMP9, MYH14, PADI3, PLAT, PLCH2, PTK7, RHOG, RRM1, S100A14, SH2D4A, SPRR1B, STIM1, TRIM21, TRIM68
Column: pone.0267882.s008.xlsx-Ranked_lists_DE_genes-Comparison_1

Genes (57): BST2, C3, CCL3, CEACAM5, CEACAM6, CLU, COL6A1, CTSD, CXCL5, DDX60, DHRS2, EIF2AK2, FGFBP1, FGFR3, GJB2, HELZ2, HERC6, HLA-B, IFI27, IFI44, IFI44L, IFI6, IFIH1, IFIT1, IFIT2, IFIT3, IFITM1, IGFBP5, ISG15, KLK10, KRT4, LCN2, MAGEB2, MAGEC2, MMP28, MX1, OAS1, OAS2, OAS3, OASL, PARP14, PLSCR1, PPBP, RIGI, RRM1, S100A14, SAMD9, SAMD9L, SAMHD1, SP110, STAT1, STAT2, STOM, TRIM22, UBE2L6, XAF1, ZNF195
Column: pone.0267882.s008.xlsx-Ranked_lists_DE_genes-Comparison_2

Genes (107): ADH7, AKR1B10, ALPP, ANO3, ARRDC3, BDNF, BMP4, BPIFB1, C1R, C1S, C3, CAVIN3, CCDC69, CCDC80, CDC42EP3, CDH2, CEACAM5, CEACAM6, CFI, CLCA2, COL17A1, COL3A1, COL4A6, COL5A2, COL6A1, DAPK1, DHRS9, DIO2, DPYD, DUSP6, DUSP9, EDN2, EFNB1, FGFBP1, FGFR3, FHIP1B, FN1, FXYD2, FYB1, GIMAP4, GIMAP8, GJB6, HEG1, HLA-B, HS3ST1, IGFBP5, IL1RN, ILK, KLF13, KLK10, KRT4, KRT6A, LAPTM5, LCN2, LMO4, LOXL4, LPAR3, LRRC8A, LTBP4, LUZP2, MAGEB2, MMP1, MRPL17, MUC1, MXRA5, NDRG1, P3H2, PALM2AKAP2, PGAP2, PIWIL1, PKP1, PLAT, PLCH2, POSTN, PPP1R1B, PROM2, RAI14, RHOG, ROBO1, RRM1, S100A14, SCD, SCEL, SCGB1A1, SH2D4A, SH3PXD2A, SLC16A7, SLC7A5, SMPD1, SPRR1B, SQOR, STEAP3, STIM1, STMN3, STOM, SULF2, TGFB2, TIMP2, TMPRSS4, TNFAIP2, TPP1, TRIM21, TRIM22, TRIM5, TRIM6, TRIM68, TXNIP
Column: pone.0267882.s008.xlsx-Ranked_lists_DE_genes-Comparison_3

Genes (70): ADAM8, AZGP1, BST2, C3, CCL3, CEMIP, COXFA4L3, DDX60, DHRS2, EPSTI1, FGFBP1, GBP4, HBE1, HELZ2, HERC5, HERC6, HLA-B, IFI27, IFI44, IFI44L, IFI6, IFIH1, IFIT1, IFIT2, IFIT3, IFITM1, IFITM3, IGFBP5, IL13RA2, IL36G, IL6, IL7R, IRF9, ISG15, LCN2, LENG8, MAGEA12, MAGEC2, MMP9, MX1, OAS1, OAS2, OAS3, OASL, OLFM4, OR4C6, OSBPL5, PARP14, PI3, PLCH2, PLSCR1, PPBP, PTGS2, RHOG, RIGI, SAMD9, SAMD9L, SAMHD1, SLC43A3, SPRR2E, SPRR2F, STAT1, STAT2, TENM1, THEMIS2, TRIM22, UBE2L6, USP18, XAF1, ZNF195
Column: pone.0267882.s008.xlsx-Ranked_lists_DE_genes-Comparison_4

Genes (90): AKAP12, ALPP, AMOTL1, BCAM, BMP4, C1R, C3, CCDC80, CCND2, CDC42EP3, CDKN2C, COL5A1, COL5A2, CRABP2, DAPK1, DBP, DHRS9, DIO2, DPYD, DUSP5, DUSP9, EDN2, EFNB1, ENC1, EPHB6, EREG, FBLN1, FGD3, FGF13, FGFBP1, FHIP1B, FN1, FOSL1, FXYD3, GABRE, GPC4, HEG1, HLA-B, HMGA2, HPGD, HS3ST1, HTRA3, IFI6, IGFBP5, IL1A, IL33R, KRT6A, LENG8, LMO4, LOXL4, LRRC8A, MAN1A1, MMP1, MT2A, MUC1, MXRA5, MYL9, NMU, OLR1, PALM2AKAP2, PBXIP1, PLEK2, PLEKHS1, PLPP3, POSTN, PTK7, RAI14, ROBO1, RRM1, SACK1A, SCD, SCEL, SERPINB2, SLC1A3, SLC7A5, SMPD1, SQOR, STIM1, STRA6, SYT8, TGFB2, TMPRSS4, TPP1, TRIM21, TRIM22, TRIM5, TRIM68, TXNIP, UPK3B, WFDC2
Column: pone.0267882.s008.xlsx-Ranked_lists_DE_genes-Comparison_5

Genes (134): ADIRF, ALDH3A1, ALDH3B1, AZGP1, BCAM, BMP4, BST2, CAVIN3, CCDC80, CCL3, CDC42BPA, CDC42EP3, CDH2, CDKN2C, COL3A1, COL5A2, CPM, CRABP2, CTSD, DAPK1, DBP, DDIT4, DDX60, DHRS2, DHRS9, DIO2, DPYD, DUSP5, DUSP6, DUSP9, EDIL3, EDN2, ELF3, EREG, FAM133A, FBLIM1, FBLN1, FHIP1B, FOSL1, FXYD2, GIMAP4, GLUL, HAS2, HBEGF, HEG1, HELZ2, HERC6, HPGD, HPSE, IDH1, IFI27, IFI44, IFI44L, IFI6, IFIH1, IFIT1, IFIT2, IFIT3, IGFBP5, IL13RA2, IL1A, IL1B, IL33R, IL7R, IRF9, ISG15, ITGA5, JPH2, KRT6A, LIPG, LMO4, LOXL4, LPAR3, LRP1, LYNX1, MAN1A1, MGAT3, MMP1, MMP28, MRPL17, MSLN, MT2A, MUC1, MX1, MXRA5, NDRG1, NMU, OAS1, OAS2, OAS3, OASL, OLFM4, OR4C6, P3H2, PALM2AKAP2, PARP14, PLAT, PLCH2, PPBP, PRSS1, PTGES, RHOG, RIGI, RRM1, SAMHD1, SCGB1A1, SLC1A3, SLC40A1, SLC43A3, SMPD1, SNCG, SPON2, SPRR2F, SQOR, STAT1, STEAP3, STIM1, SYT8, TENM1, TGFB2, TIMP2, TLN2, TMT1A, TNFAIP2, TNFAIP3, TPP1, TRIM21, TRIM68, UBE2L6, UPK3B, WNT10A, XAF1, ZNF195, ZNF488
Column: pone.0267882.s008.xlsx-Ranked_lists_DE_genes-Comparison_6

Paper: PMC9135276
